Source: Rummagene, which extracts columns of genes from supplementary tables. Genes are given as human symbols even where the study used another organism, and not in the table's order.

Genes (114): AARS1, AARS2, ADAT1, ADAT2, ADAT3, AGO2, AGO3, AGO4, ALKBH8, CARS1, CARS2, CDKAL1, DARS1, DARS2, DHX29, DUS2, EARS2, EIF1, EIF1AD, EIF1AY, EIF1B, EIF2A, EIF2AK1, EIF2AK2, EIF2AK3, EIF2AK4, EIF2B2, EIF2B4, EIF2B5, EIF2S2, EIF2S3, EIF3A, EIF3B, EIF3C, EIF3CL, EIF3D, EIF3E, EIF3H, EIF3I, EIF3J, EIF3K, EIF3L, EIF3M, EIF4A1, EIF4A2, EIF4A3, EIF4B, EIF4E1B, EIF4E2, EIF4E3, EIF4EBP1, EIF4EBP2, EIF4EBP3, EIF4G1, EIF4G3, EIF5, EIF5A, EIF5A2, EIF5AL1, EIF5B, EIF6, ELP3, ELP4, EPRS1, FARS2, FARSA, FARSB, FTSJ1, HARS2, IARS1, IARS2, LARS1, LARS2, MARS2, METTL1, NARS2, NAT10, NSUN2, PABPC1, PABPC1L, PABPC1L2A, PABPC1L2B, PABPC3, PABPC4, PABPC4L, PABPC5, PARS2, PUS1, RARS1, SARS2, TARS1, TARS2, TRDMT1, TRIT1, TRMT1, TRMT10A, TRMT10C, TRMT2A, TRMT5, TRMT6, TRMT61A, TRMT61B, TRMT9B, TRMU, TYW2, VARS1, VARS2, VCP, VCPIP1, WARS1, WARS2, WDR4, YARS1, YARS2
Column: 42003_2018_239_MOESM2_ESM.xlsx-Enzymes-Unnamed_1
Caption: Supplementary Data

Paper: PMC6303286
